Source: Rummagene, which extracts columns of genes from supplementary tables. Genes are given as human symbols even where the study used another organism, and not in the table's order.

Genes (1351): A4GNT, ABCG5, ABHD1, ABHD16B, ABRA, ABRAXAS1, ACAD11, ACAP1, ACAT2, ACKR4, ACOT11, ACOT13, ACOT6, ACOT8, ACP3, ACSBG2, ACSM5, ACSM6, ACTN3, ADAM7, ADAMTS17, ADAMTS19, ADAMTS8, ADGRF1, ADGRG2, ADGRG5, ADH1A, ADH1C, ADH4, ADORA2A, AGBL5, AGR2, AGXT, AHSG, AIMP2, AK5, AKAP14, AKAP19, AKTIP, ALAS2, ALB, ALDOB, ALG1L2, ALOX12, ALOX12B, ALX3, AMELX, AMIGO3, AMN1, ANGPTL1, ANGPTL3, ANGPTL6, ANKRD37, ANKRD52, ANKRD55, ANKRD61, ANO3, ANXA9, AP1G2, APC2, APOBEC2, APOBEC4, APOM, AQP10, AQP11, AQP2, AQP5, AQP6, ARG2, ARHGAP44, ARHGAP45, ARHGEF39, ARL13A, ARMC7, ARPP21, ARR3, ASB14, ASB15, ASB16, ASB6, ASCC1, ASIP, ASPDH, ASPHD2, ASPNAT, ASTE1, ATAD5, ATG7, ATG9B, ATP12A, ATP2A1, ATP2C2, ATP6V0A4, ATP6V0D2, ATP6V1B1, ATP6V1C2, ATP6V1G3, AUNIP, AVIL, AVPR2, AWAT1, AXDND1, B3GALNT2, B3GALT2, B3GAT2, B3GNT4, B4GALNT3, B9D1, BAIAP3, BBIP1, BBOF1, BCAT2, BCL2L12, BCL2L14, BDKRB1, BDNF, BEAN1, BEST1, BFSP2, BID, BIK, BMP6, BMP8B, BMX, BNIP5, BORA, BPI, BRD3OS, BRICD5, BRSK2, BSN, BSND, BTBD18, BTNL2, C10orf105, C10orf95, C11orf42, C11orf87, C12orf43, C15orf40, C15orf62, C16orf90, C17orf78, C19orf44, C19orf67, C19orf73, C1QL3, C1QTNF9B, C1orf105, C1orf167, C1orf74, C20orf144, C21orf140, C22orf15, C22orf23, C2CD4D, C2orf15, C3orf22, C3orf49, C4BPA, C5orf34, C5orf58, C8orf88, CA1, CA10, CA14, CA7, CABP7, CABYR, CACNA2D2, CACNB2, CALB1, CALCA, CALML3, CAMK1, CAPN12, CAPN6, CAPZA3, CARM1, CARMIL2, CARNS1, CASKIN1, CASR, CATIP, CATSPERH, CBY3, CC2D2B, CCDC152, CCDC157, CCDC175, CCDC18, CCDC183, CCDC192, CCDC196, CCDC200, CCDC39, CCDC60, CCDC73, CCDC78, CCDC85C, CCL27, CCNA2, CCNE2, CCNI2, CD160, CD19, CD200, CD27, CD72, CDC50B, CEBPZ, CEBPZOS, CELA2B, CELF3, CELSR3, CEMIP, CEMP1, CENATAC, CEND1, CENPN, CENPO, CENPP, CENPU, CEP290, CEP295, CEP68, CFAP100, CFAP126, CFAP157, CFAP410, CFAP44, CFAP45, CFAP52, CFAP57, CFAP73, CGREF1, CHAD, CHADL, CHEK1, CHRDL1, CHRDL2, CHRM1, CHRM3, CHRM5, CHRNA4, CHRNE, CHRNG, CHST4, CIDEB, CIMAP1A, CIMIP2A, CIMIP2B, CISD3, CKLF, CLCNKA, CLCNKB, CLDN16, CLDN18, CLDN19, CLDN2, CLDN20, CLDN22, CLDN7, CLDN8, CLIC5, CLMP, CLSTN2, CLUL1, CLVS1, CMA1, CMTM2, CNGA1, CNTD1, CNTFR, CNTN1, CNTN3, CNTNAP4, COCH, COG5, COL10A1, COL26A1, COL6A6, COL9A3, COLGALT2, COQ6, CORIN, CORT, COX11, COX6A2, COX6B2, CPN2, CPSF4L, CR2, CRABP1, CRB2, CREB3L4, CRHBP, CRIP3, CRIPTO, CRLF3, CRMP1, CRYBG3, CSMD1, CSTPP1, CTAGE9, CTNS, CTRL, CTXND1, CXCL17, CXCR5, CYP2A7, CYP2W1, CYP3A4, CYP4A11, CYP4A22, CYP4Z1, CYREN, CYSRT1, CYTH4, CZIB, DALRD3, DBH, DCAF1, DCC, DCDC2B, DCLK1, DCST1, DCSTAMP, DDN, DDTL, DEDD, DEFB1, DENND1A, DENND1C, DGAT1, DIPK1B, DLEC1, DLG4, DLK2, DMAC2L, DMP1, DMRT2, DMTF1, DNAAF1, DNAAF8, DNAH10, DNAH17, DNAH2, DNAH3, DNAJB7, DNAJC16, DNAJC24, DNAJC9, DNASE1, DNASE1L2, DND1, DNMT3L, DOK7, DPEP1, DRAXIN, DSC1, DTX1, DUOX1, DUOXA1, DUOXA2, DUSP9, DYNLT4, DZIP1, E2F5, ECT2L, EEF2KMT, EFCAB10, EFCAB13, EFCAB5, EFNA5, EHF, ELF5, ELL3, EME1, EMILIN3, EML5, ENDOG, ENO4, ENPP6, ENTPD3, ENTPD7, ENTPD8, EPHA1, EPN3, EPS8L1, EPX, ERAP1, ERBB4, ERI2, ERICH6, ERVH48-1, ERVMER34-1, ESR2, ESRP1, ESRP2, ESRRA, ESRRB, ESYT3, EXTL1, EYA4, EYS, F12, F2RL2, FAAP20, FABP1, FAM13C, FAM151A, FAM161B, FAM169A, FAM184B, FAM186A, FAM186B, FAM216A, FAM221B, FAM227B, FAM228B, FAM3B, FAM3D, FAM86B2, FANCA, FANCD2OS, FANCI, FANCL, FAR2, FBP2, FBXL13, FBXL22, FBXO24, FERMT3, FETUB, FGD1, FGF2, FGF9, FIRRM, FLG, FLRT1, FMN2, FMNL3, FNDC8, FNDC9, FOLR3, FOXF2, FOXH1, FOXI1, FOXM1, FOXP3, FREM3, FRMD7, FSIP2, FUT2, FUT3, FUZ, FXYD4, FXYD6, FYRD1, G6PC1, GABPA, GABRA2, GAD1, GADL1, GAPDHS, GARIN5A, GAS2, GATA1, GATA3, GATC, GBP7, GCFC2, GCGR, GCM2, GCNT7, GCSAM, GDF9, GDPD2, GDPD4, GFM2, GGACT, GGCX, GGT6, GGTLC2, GHRL, GJB3, GJD3, GK3, GLIPR1L1, GLRA1, GLS2, GLTPD2, GMPPB, GNAL, GNAT2, GNG13, GNG3, GNPTAB, GNRHR, GOLGA7B, GOLGA8H, GP1BA, GP2, GPANK1, GPAT2, GPC5, GPM6B, GPR132, GPR137, GPR17, GPR179, GPR18, GPR22, GPR26, GPR39, GPR45, GPR62, GPR68, GPRC5D, GPS1, GPSM2, GPX2, GRAMD2A, GRAP, GRAPL, GRHL2, GRIA4, GRID2IP, GRIK1, GRIN3A, GRIN3B, GRIP2, GRM3, GSG1, GSG1L, GUCY2C, GYS2, H2BC1, HAS3, HCAR2, HCAR3, HCN3, HEATR1, HEATR4, HEPACAM2, HEPHL1, HEPN1, HEXIM2, HIGD1C, HMGA2, HOXA3, HOXB1, HOXB3, HOXB5, HPCAL4, HPD, HPGD, HPR, HRG, HRNR, HS6ST2, HSD17B1, HSD3B1, HSPB7, HTR2A, HVCN1, ICAM5, IDI2, IDUA, IFIT5, IFNK, IGF2BP2, IGF2BP3, IGSF10, IGSF22, IGSF23, IGSF9, IL12B, IL12RB2, IL17D, IL17RB, IL18BP, IL18RAP, IL24, IL31RA, IL33R, IL3RA, IMMP1L, IMPG1, INCA1, INPP5J, INSRR, INSYN2A, IQCC, IQCH, IQCK, IRX2, ITGA4, ITGA9, ITIH3, ITPRID1, JCHAIN, JMJD4, JMJD8, JPH3, KBTBD4, KCNAB1, KCNB2, KCNE2, KCNH1, KCNH3, KCNH4, KCNJ1, KCNJ10, KCNJ13, KCNJ4, KCNK10, KCNRG, KCNV2, KDELR3, KHDC3L, KHNYN, KIAA1549L, KIF20A, KIF24, KIF9, KLC3, KLHL10, KLHL14, KLK6, KLK7, KMO, KNG1, KRAS, KREMEN2, KRI1, KRTAP5-1, KRTCAP3, L1CAM, LBHD1, LBP, LBX2, LCA5L, LCTL, LDHAL6A, LDHAL6B, LDLRAD2, LECT2, LENEP, LENG9, LETM2, LHB, LHFPL3, LHFPL7, LHX1, LHX4, LIMD2, LINGO3, LIPE, LIPH, LIPM, LMNTD2, LMTK1, LMX1B, LOXL3, LRP1B, LRP2BP, LRP8, LRRC14, LRRC18, LRRC19, LRRC2, LRRC24, LRRC37A, LRRC37A2, LRRC39, LRRC46, LRRC56, LRRC75A, LRRN1, LRRN3, LRRTM2, LRRTM3, LRTM1, LRTOMT, LSMEM2, LTB4R2, LTF, LYPD1, MAB21L1, MAB21L2, MAB21L3, MADCAM1, MAK, MAK16, MAL, MAL2, MAP3K12, MAP3K15, MAPK7, MASP2, MBOAT4, MCCD1, MCMDC2, MED31, MEIOB, MEIOC, MELTF, MEP1B, MEPE, METTL5, MIEN1, MIF4GD, MISFA, MKRN2, MKRN2OS, MMACHC, MMEL1, MMP12, MMP13, MMP19, MMP24, MMP24OS, MMP25, MMP27, MMP3, MORN4, MPIG6B, MRLN, MROH5, MROH8, MRPS25, MSLN, MSMP, MT1G, MT1H, MTMR7, MTREX, MUC1, MUC15, MUC22, MUC4, MUC5B, MUC6, MXD3, MYBBP1A, MYBPH, MYH1, MYH2, MYH4, MYH7B, MYH8, MYLK3, MYLK4, MYO3B, MYOC, MYOG, MYOT, MYRIP, NAALADL1, NAB2, NAGS, NAPEPLD, NBL1, NCAPH2, NDE1, NDNF, NECAB1, NEFL, NEIL1, NELL1, NEURL1, NFATC3, NFE2L3, NINJ2, NKAIN3, NKX1-2, NLRC3, NLRC4, NLRP9, NME7, NME9, NNAT, NODAL, NOP16, NOP9, NOS1, NOX1, NOXRED1, NPB, NPHS1, NPHS2, NPPA, NPSR1, NPY, NPY5R, NR0B2, NR1D1, NR1I3, NR2C2, NR2C2AP, NR2E3, NRAP, NRG4, NRIP2, NRK, NRSN1, NRTN, NSG1, NSUN7, NT5C1B, NTMT1, NTN3, NTNG1, NTRK1, NTSR1, NUDT10, NUDT13, NUDT17, NUP210L, NUP88, NUTM2A, NUTM2B, NUTM2D, NUTM2G, NYAP2, OAZ3, ODAD3, OGG1, OIT3, OLFM4, OLIG1, OLIG2, OPN1SW, OPN3, OPRM1, OR10A2, OR10AD1, OR13D1, OR2AT4, OR2S2, OR2T2, OR2T5, OR51Q1, OR52B6, OR6M1, OR9I1, OVOL1, OVOL3, PAK6, PANX2, PAPPA, PAPPA2, PATE4, PAX6, PCARE, PCCA, PCDHA1, PCGF3, PCK1, PCP2, PCP4, PCSK1, PDC, PDE10A, PDE6C, PDE8B, PDZD7, PDZD9, PEX10, PEX5L, PFN3, PGAM2, PGBDF, PHC1, PHF24, PHKG1, PHOSPHO1, PHOX2A, PHYHIP, PIGB, PIGF, PIH1D2, PIK3C2G, PIK3CD, PIRT, PITX1, PKD1L3, PKD2L2, PKDREJ, PKN3, PLA2G3, PLA2G4F, PLCZ1, PLEKHG4B, PLEKHH1, PLET1, PLPPR1, PLPPR3, PMCH, PNMA6A, POLE2, POLR1G, POLR2B, POLR3H, POM121, POU2AF3, POU5F1B, PP2D1, PPFIA2, PPID, PPIL6, PPL, PPM1E, PPP1R1A, PPP1R1B, PRB3, PRCD, PRDM13, PRDM16, PRDM7, PREPL, PRG4, PRH2, PRICKLE3, PRKCZ, PROM1, PROM2, PROX2, PRR19, PRR29, PRR35, PRSS37, PRSS48, PRSS54, PSCA, PSMC3IP, PSORS1C2, PTGDR2, PTGDS, PTH1R, PTHLH, PTK6, PTPMT1, PTPRQ, PTPRT, PUSL1, PVALB, PVRIG, PYROXD1, PZP, QTGAL, R3HDML, RAB25, RAB40A, RAB41, RAB6D, RABGEF1, RAD54L, RAD9A, RAET1E, RAET1G, RAG2, RANBP3L, RARRES1, RASA4B, RASGRP4, RBP2, RCOR2, RDH8, RECQL, RECQL4, RECQL5, REDIC1, RELL2, REM2, REV3L, RFPL3, RFX4, RGL4, RGPD1, RGPD3, RGS11, RGS17, RHCE, RHCG, RHD, RHOF, RIC3, RIGI, RIMBP2, RIOX2, RLIG1, RNASE13, RNASEH2C, RNF113B, RNF169, RNF175, RNF207, RNF212B, RNF224, RNF24, RNF32, RNF39, RPAIN, RPE, RPF1, RS1, RSPH6A, RSPO1, RUFY2, RUSF1, RUVBL1, RYR3, S100P, SACK1B, SACK1C, SACK1G, SAMD11, SAPCD2, SARM1, SATL1, SCIMP, SCIN, SCN2A, SCN3A, SCN7A, SCNN1A, SCNN1B, SCNN1G, SCT, SCTR, SCUBE1, SCUBE3, SDCBP2, SDK1, SEC61A2, SEMA4G, SEMA6A, SEPTIN4, SERHL2, SERINC4, SERPINA5, SERPIND1, SERPINE3, SETD6, SEZ6, SFRP1, SGK3, SGTB, SH2D3A, SHANK1, SHC3, SHISA3, SHISAL2B, SHOC1, SIGLEC16, SIM2, SIRAL1, SIRT3, SKOR2, SLA2, SLAMF8, SLC10A1, SLC12A1, SLC12A3, SLC12A6, SLC13A1, SLC13A4, SLC14A2, SLC16A8, SLC18A2, SLC22A10, SLC22A4, SLC22A6, SLC22A7, SLC22A8, SLC24A5, SLC25A21, SLC25A25, SLC25A35, SLC25A52, SLC26A3, SLC26A4, SLC26A5, SLC26A7, SLC26A8, SLC27A5, SLC28A2, SLC29A2, SLC2A12, SLC34A1, SLC34A3, SLC35E4, SLC35F4, SLC36A2, SLC38A11, SLC38A4, SLC39A4, SLC39A5, SLC44A4, SLC46A1, SLC46A2, SLC47A2, SLC4A1, SLC4A9, SLC5A11, SLC5A2, SLC60A1, SLC6A19, SLC6A4, SLC6A9, SLC7A14, SLC7A6, SLC9A2, SLC9A3, SLC9A4, SLC9B1, SLC9C1, SLFNL1, SMCR8, SMIM18, SMIM2, SMIM22, SMIM5, SMPD3, SMPD4, SNAI3, SNAPC5, SNTG1, SNX21, SNX22, SNX32, SOFU1, SORCS1, SOST, SOSTDC1, SOX10, SOX15, SOX30, SP5, SP7, SPACA1, SPAG8, SPATA1, SPATA12, SPATA31C2, SPATA31E1, SPATA31G1, SPATA31H1, SPATA46, SPATA9, SPATC1, SPDYA, SPDYE1, SPDYE3, SPDYE5, SPDYE6, SPDYE8, SPIDR, SPIN2A, SPMIP3, SPMIP6, SPNS3, SPOUT1, SPRN, SPRY3, SPRYD3, SPTB, SPTBN2, SRMS, SRPK3, SRR, SRRM5, STAG3, STAR, STBD1, STK26, STKLD1, STPG3, STRA6, STRA8, STUB1, SV2C, SVOP, SYCE2, SYCP3, SYN1, SYNC, SYNPO2L, SYT1, SYT10, SYT15, SYT2, SYT7, SZT2, TAC4, TAF5, TAS1R3, TBC1D24, TBC1D7-LOC100130357, TCEAL2, TCF7, TCN1, TEKTIP1, TENM2, TESK2, TEX14, TFAP2A, TFAP2B, TFIP11, TGFBR3L, TGM4, THAP3, THEM5, TIAM2, TICAM2, TICRR, TJP3, TLCD1, TLDC2, TMC5, TMEM120B, TMEM184A, TMEM190, TMEM198, TMEM200B, TMEM207, TMEM213, TMEM225, TMEM252, TMEM52B, TMEM63A, TMEM72, TMEM97, TMIE, TMOD1, TMPRSS11A, TMPRSS11D, TMPRSS4, TMPRSS6, TMPRSS9, TNFRSF17, TNFRSF25, TNMD, TNNC1, TNNI1, TNNI3, TNNT2, TOMM20L, TOMM40L, TOX3, TP53TG5, TPSG1, TRAF3IP3, TRIM17, TRMT10B, TRNP1, TRPC7, TRPV6, TSEN54, TSHR, TSPAN8, TSSK2, TSSK3, TSSK4, TTC16, TTC19, TTC23L, TTC36, TTLL13, TTLL9, TTN, TTYH1, TUBA3D, TUBB1, TUBB6, TUBGCP4, TVP23A, TXNDC8, TYR, TYRP1, UGT2B11, UGT3A1, UGT3A2, UMOD, UNCX, UNKL, UPP2, USH2A, USP37, USP45, USP49, USP50, USP6, VASH2, VCF1, VGF, VRK2, VSIG8, VWA3A, VWC2L, WDR38, WDR5B, WDR64, WDR83, WDR86, WDR88, WEE2, WFDC2, WHR1, WNK4, WNT16, WNT2B, WNT9B, XPNPEP2, XRCC3, XRRA1, YPEL1, YRDC, ZACN, ZBED4, ZBTB12, ZBTB25, ZBTB32, ZBTB46, ZMAT4, ZNF165, ZNF233, ZNF3, ZNF385C, ZNF404, ZNF483, ZNF497, ZNF517, ZNF536, ZNF546, ZNF551, ZNF552, ZNF710, ZNF732, ZNF750, ZNF790, ZNF814, ZNHIT3, ZNRF1, ZP3, ZSCAN1, ZSCAN2, ZSWIM1
Column: Table_5.XLSX-Downregulated_genes_in_ccRCC-Downregulated_expressed_genes_in_the_ccRCC_tissues
Caption: There were more downregulated genes in the tumor tissues than in the normal tissues (**Supplementary Table 5**)  Differentially expressed gene summary of the two patients in this work  Click here for additional data file

Genes (158): ABCB5, ACAN, ACTG2, ADA, ADGRB2, AFF2, ALDH1A3, AMER2, ANGPTL4, ANGPTL8, APOC1, ARHGAP22, ARHGAP40, ASTN1, BHLHE41, BRINP2, C14orf132, C16orf96, C3, C3orf80, CA9, CADM3, CCND1, CD81, CDH17, CDKN2A, CHGB, CHST11, CILP, COL1A1, COL23A1, COL5A3, COXFA4L2, CPEB1, CPN1, CTSK, CXCR4, CYP17A1, CYP2J2, CYP4F22, DBI, DISP3, DPP6, EGLN3, EIF4E1B, ELSPBP1, ERVV-2, ESM1, EVL, FAM174B, FBLN2, FBXO32, FGG, FJX1, FKBP10, GABRD, GAL3ST1, GCNT3, GPR143, GPR183, GRID1, GRIK3, H1-2, H2BC12, HABP2, HAPLN1, HHATL, HS3ST2, HSD17B6, HSF4, IGFBP3, IGFN1, INHBB, INHBE, INSYN2B, IP6K3, KANK2, KCNE4, KCNK15, KCNMA1, KCNQ4, KIF1A, KLK4, LAMA4, LAMP5, LDLRAD3, LGALS1, LGI4, LIPC, LRRN4CL, LRRTM1, LY6H, MAP1A, MCHR1, ME1, MEGF6, MFSD2A, MGARP, MMP9, NDRG4, NETO2, NMB, NNMT, NPTX2, NR2E1, NXPH4, OLFML2A, OLFML2B, PCDH10, PGF, PGLYRP2, PIP, PLIN2, PLK5, PLXNA4, PXDNL, QPCT, RAB32, RAB42, REG1A, SCARB1, SCD, SCEL, SCG5, SCGN, SCN4B, SECTM1, SEMA4A, SEMA5B, SEPHS2, SEZ6L2, SLC10A2, SLC16A3, SLC17A2, SLC24A2, SLC38A8, SLC45A4, SLC6A3, SNCB, SOCS1, SPON2, SPSB1, STC2, SYTL5, TIPARP, TMEM100, TMEM92, TNFAIP6, TRIM63, TRIM67, TRIM72, TSPAN10, TSSC4, TTC39A, TUBB4A, UBE2QL1, VIM, VWF
Column: Table_5.XLSX-Upregulated_genes_in_ccRCC-Upregulated_expressed_genes_in_the_ccRCC_tissues

Genes (6): ABCD1, ALKBH5, FTO, METTL14, METTL3, WTAP
Column: Table_2.XLSX-Sheet1-Antibody
Caption: protein assay reagent (Thermo). The primary antibodies used in this study are shown in **Supplementary Table 2**  Antibodies used in this study  Click here for additional data file

Genes (75): ABCD1, ACAD10, ACADS, ACTMAP, ADAMTS9, AGPAT5, AKR1B1, APOBEC3C, ARRB2, ATP5F1D, ATXN7L2, C17orf107, C2orf81, CCDC25, CDK20, DMTN, DSCAML1, EEF1E1, ELOF1, EPC2, FAM241A, FAM89B, FARP1, FBXO27, FHL3, FOXO6, FRG1, GET3, GGNBP2, GLI1, GMIP, HSPB2, HSPBP1, ITPA, LRRK1, LUC7L, MAFF, MATK, MED15, METTL27, MRPL4, MXRA8, NATD1, NHP2, NR1D1, OPTN, PABPC1, PFKP, PIGZ, PIK3C2B, PLXNA3, PMF1, PMF1-BGLAP, PWWP2A, RAD9A, RPA1, SGTA, SHARPIN, SLC2A8, SLC43A3, SLC49A3, SOCS1, SPINDOC, SSNA1, SYNGR1, TMEM240, TMEM39B, TRABD, TTLL3, TTLL6, TYRO3, UBE2A, USP39, YIPF2, ZNF771
Column: Table_6.XLSX-Sheet1-Gene_names_of_the_80_candidates
Caption: fatty acid beta-oxidation, fatty acid catabolic process, and ribonucleotide catabolic process (Figure 5F and **Supplementary Tables 6**)  List of the 80 candidates in this work  Click here for additional data file

Paper: PMC8496489
